Paper: PMC12748658
Source: Rummagene, which extracts columns of genes from supplementary tables. Genes are given as human symbols even where the study used another organism, and not in the table's order.

Column: 41698_2025_1195_MOESM8_ESM.xlsx-Sheet1-gene; 41698_2025_1195_MOESM9_ESM.xlsx-Sheet1-gene
Genes (173): ABCF2, ABHD8, ACTR3B, ACTR5, ADAM10, ADAM12, ADAP1, ANAPC1, APBA2, APOL1, ARID3A, ASGR1, ATF6B, ATP11A, ATP2A1, AURKAIP1, BCL6, BMP4, BNIP1, BOD1, BUB3, BUD13, C1QTNF6, C1orf52, C5orf15, C5orf22, CASKIN1, CBX2, CCDC47, CCDC68, CCDC81, CCT3, CHAF1B, CLTC, CNOT6, CNTD1, COASY, COL11A2, COMMD7, COMT, COX6C, CPOX, CPSF6, CTHRC1, CXCL9, DMKN, DNAJC19, EEF1E1, EI24, ENGASE, FAM89A, FASTKD4, GEMIN6, GNPNAT1, GPR160, GPS2, GTF2E1, GTF3C5, HAUS5, HDAC1, HELLS, HMGXB4, IL1RAP, INHA, INO80E, IPO9, KCNQ3, KIF15, KIF26B, LMTK3, LRRC43, LRRC56, LYPLA2, MACC1, MAP1S, MATCAP2, MCM5, MEIS1, MEN1, MGAT1, MMAB, MOSPD3, MRPL48, MUC1, MX2, MYO6, MYO9B, NEURL3, NME1, NOPCHAP1, NRCAM, NRN1, NUDT15, NUF2, ODAD1, OGG1, OLA1, OSTF1, PCDHB15, PDE4DIP, PDE7A, PDZD7, PEX7, PIGS, PITX1, PLAG1, PLCB1, PLEKHG4B, PLS1, POLD1, POLE4, POLR3A, POU2F1, PRPF3, PRPSAP1, PTCD3, PYCR1, R3HDM2, RAB11FIP4, RABGAP1L, RAD51AP1, RECQL5, RNF2, RPP21, RPS6KA1, RPS7, S100A11, SCN8A, SCRN2, SEC13, SEPHS2, SERBP1, SERPINA1, SHH, SLC25A17, SLC33A1, SLC39A4, SLC39A9, SMYD3, SPATA2, SRRM3, SSR3, SYNGR2, SYT17, TADA1, TBC1D7, TBX20, TIPIN, TMEM138, TMEM184B, TMEM208, TSNAXIP1, TTC5, TXLNA, TXNL4A, UBAC2, UGGT1, ULK4, UNC50, VAMP8, VSX1, WDHD1, WDR36, WSB1, YARS2, ZCCHC8, ZFP41, ZNF212, ZNF365, ZNF454, ZNF574, ZNF593, ZNF678

Column: 41698_2025_1195_MOESM10_ESM.xlsx-Sheet1-rownames_data; 41698_2025_1195_MOESM11_ESM.xlsx-Sheet1-rownames_data
Genes (62): ACTR3B, ACTR5, AURKAIP1, BMP4, BUB3, C1QTNF6, C5orf15, CBX2, CCDC81, CHAF1B, CNTD1, COASY, COMMD7, CPOX, CTHRC1, EEF1E1, FASTKD4, GEMIN6, GPS2, HAUS5, HELLS, KCNQ3, KIF15, KIF26B, LYPLA2, MCM5, MEIS1, MEN1, MOSPD3, NME1, NRN1, NUDT15, NUF2, PCDHB15, PDZD7, PITX1, PLAG1, PLS1, POLD1, PYCR1, R3HDM2, RAD51AP1, RPP21, RPS6KA1, S100A11, SEC13, SERPINA1, SHH, SLC25A17, SLC39A4, SSR3, SYNGR2, TBC1D7, TBX20, TMEM138, TMEM208, UBAC2, WDHD1, WSB1, YARS2, ZFP41, ZNF454

Column: 41698_2025_1195_MOESM12_ESM.xlsx-Sheet1-CNTD1
Genes (9): C1QTNF6, COMMD7, GEMIN6, GPS2, PITX1, PLS1, PYCR1, RPP21, RPS6KA1
